Paper: PMC6118157
Gene lists read by software from the paper's tables and supplementary files (Rummagene). Names were converted to human gene symbols, whatever the organism studied; row order is not kept.

Column: main.nxml--Gene
Caption: and 5 SNPs in the ERCC1, XPA, XPC, XPD, XPF, and XPG genes, respectively (**Table 1**)  Association of Polymorphisms in Nucleotide Excision Repair Pathway Genes with Wilms Tumor SusceptibilityAERCC1XPAXPCXPDXPFXPG
Genes (6): ERCC1, ERCC2, ERCC4, ERCC5, XPA, XPC
